Source: Rummagene, which extracts columns of genes from supplementary tables. Genes are given as human symbols even where the study used another organism, and not in the table's order.

Genes (213): A1BG, A2M, ACTN1, ACTN4, AFM, AGT, AHSG, ALB, AMBP, APCS, APMAP, APOA1, APOA2, APOA4, APOB, APOC1, APOC2, APOC3, APOC4, APOD, APOE, APOH, APOL1, APOM, ATRN, AZGP1, B2M, BCHE, BTD, C1QA, C1QB, C1QC, C1R, C1RL, C1S, C2, C3, C4A, C4B, C4BPA, C4BPB, C5, C6, C7, C8A, C8B, C8G, C9, CA1, CA2, CALR, CAP1, CAT, CAVIN2, CD14, CD44, CD5L, CETP, CFB, CFD, CFH, CFHR1, CFHR2, CFHR3, CFHR4, CFHR5, CFI, CFL1, CFP, CHL1, CLEC3B, CLU, CNDP1, COMP, CP, CPB2, CPN1, CPN2, CRISP3, CRP, CST3, DBH, ECM1, EFEMP1, ENO1, F10, F11, F12, F13A1, F13B, F2, F5, F7, F9, FBLN1, FCGBP, FCGR3B, FCN3, FERMT3, FETUB, FGA, FGB, FGG, FLNA, FN1, GAPDH, GC, GGH, GP1BA, GPLD1, GPX3, GSN, HABP2, HBB, HBD, HGFAC, HP, HPR, HPX, HRG, HSPG2, ICAM2, IGF2, IGFALS, IGFBP3, IGLL1, IGLL5, ITGA2B, ITIH1, ITIH2, ITIH3, ITIH4, JCHAIN, KLKB1, KNG1, KRT1, KRT10, KRT2, KRT5, KRT9, LBP, LCAT, LCP1, LDHB, LGALS3BP, LPA, LRG1, LUM, LYVE1, LYZ, MASP1, MST1, MYH9, NCAM1, ORM1, ORM2, PCOLCE, PF4, PFN1, PGLYRP2, PI16, PIGR, PKM, PLG, PLTP, PLXDC2, PON1, PPBP, PPIA, PRDX2, PRDX6, PRG4, PROC, PROS1, PROZ, PZP, QSOX1, RAP1B, RARRES2, RBP4, S100A8, S100A9, SAA1, SAA4, SELENOP, SELL, SERPINA1, SERPINA10, SERPINA3, SERPINA4, SERPINA5, SERPINA6, SERPINA7, SERPINC1, SERPIND1, SERPINF1, SERPINF2, SERPING1, SHBG, TAGLN2, TF, TFRC, TGFBI, THBS1, TLN1, TPI1, TPM4, TTN, TTR, VASP, VCL, VTN, VWF
Column: 12014_2017_9162_MOESM1_ESM.xls-Quantifications-Gene
Caption: patients were compared using quantitative proteomic analysis. Applying the criteria of a maximum of **1**  Additional file 1. List of proteins identified when comparing the proteomes of five infected and five non-infected patients

Paper: PMC5506582
